Paper: PMC9167078
Gene lists read by software from the paper's tables and supplementary files (Rummagene). Names were converted to human gene symbols, whatever the organism studied; row order is not kept.

Column: CIN2022-3418269.nxml--Number; CIN2022-3418269.nxml--Function
Caption: several standard test functions after the experimental results obtained after 30 independent runs (see **Table 3**)  Comparative experimental results of different optimization algorithmsBOAF1MeanBestWorstF2F3F4F5F6F7F8F9F10F11F12F13F14
Genes (10): F9 F3 F2 F8 ATP5PF F10 F12 F11 F7 F5
